Paper: PMC10067481
Source: Rummagene, which extracts columns of genes from supplementary tables. Genes are given as human symbols even where the study used another organism, and not in the table's order.

Column: JCSM-14-1033-s001.docx-2-Targets
Caption: An extended materials and methods section can be found in the **supporting information**  Data S1. Supporting information  Click here for additional data file
Genes (22): ARG1 BAX CCL2 CCNB1 CCND1 CCNE1 CD80 CREBZF IL10 IL13 IL4 IL6 MBNL1 MBNL2 PFKFB3 RAB21 TNNC1 TNNC2 TNNI1 TNNI2 TWF1 YES1
